Source: Rummagene, which extracts columns of genes from supplementary tables. Genes are given as human symbols even where the study used another organism, and not in the table's order.

Genes (26): ACSL3, ARF1, ATP5PB, BSCL2, CIDEC, COX7C, CS, DGAT1, DGAT2, FABP4, FASN, FITM1, FITM2, GAPDH, LIPE, NDUFV1, PLIN1, PLIN2, PLIN3, PLIN4, PLIN5, PNPLA2, PPARG, SCD, SDHB, SREBF1
Column: 41419_2025_Article_7957.nxml-Table_1-gene_name

Genes (15): ACSL3, ARF1, ATP5PB, COX7C, CS, DGAT1, DGAT2, FASN, GAPDH, LIPE, NDUFV1, PLIN2, PLIN5, PNPLA2, SDHB
Column: 41419_2025_7957_MOESM3_ESM.xlsx-fig1G_and_fig_S1G-c

Genes (18): ACSL3, ARF1, ATP5PB, BSCL2, DGAT1, DGAT2, FABP4, FASN, FITM1, LIPE, PLIN2, PLIN3, PLIN4, PLIN5, PNPLA2, PPARG, SCD, SREBF1
Column: 41419_2025_7957_MOESM3_ESM.xlsx-fig6J-GAPDH

Genes (15): ACSL3, BSCL2, DGAT1, DGAT2, FABP4, FASN, FITM1, LIPE, PLIN3, PLIN4, PLIN5, PNPLA2, PPARG, SCD, SREBF1
Column: 41419_2025_7957_MOESM3_ESM.xlsx-fig6k-PLIN2

Paper: PMC12361384
